Gene lists read by software from the paper's tables and supplementary files (Rummagene). Names were converted to human gene symbols, whatever the organism studied; row order is not kept.

Genes (138): KIF3C, CNTNAP5, IFNE, BCL2L14, NOS1, GRIA2, CCL27, TRPM3, MDGA2, CADM2, LMO7, FXYD6, CYRIA, ARNT2, NRXN1, PROM1, MCM10, ID2, SEPTIN8, RALYL, ASTN1, MT-CO2, AK5, SSX4B, SRGAP3, FMN2, ABAT, ARHGEF7, KALRN, BEND6, RYR3, LRRTM4, NAP1L3, GNAO1, SOBP, CNTN1, RAET1E, F3, ADD2, XKR4, PRKCB, SERP2, GRM7, KCNQ2, BRINP1, NCS1, DPP6, MYBPC1, APOBEC3H, GNG4, SCG3, GRIN2A, IPPK, DPYSL4, NAV3, ATP1A2, MICU3, KCNC1, GABRA2, PURG, TMEM47, ARC, LRRTM2, CPT1C, EFR3B, SEL1L, SNTG1, MAP1A, DMD, STXBP6, DLK1, MRO, CASP10, C2orf72, NTRK3, INO80C, CALM1, LGI1, TSPYL4, CFHR4, CNRIP1, UST, WASF1, LRRC49, BMERB1, SGIP1, SPC25, BRINP2, ITGB6, PEA15, FATE1, APBA2, VPS53, FAM171B, CYP2D6, LZTS1, CLEC5A, PRSS1, MT-ATP8, SLCO1C1, C19orf84, MLLT11, NCAM2, PTPRN2, FAT3, CEP126, MT-ND4L, HFE, FLT1, HSPA12A, BCAN, OR6C1, PEG3, FAM186B, NLGN1, BEX1, ATP6V1G2, MT-CYB, FAM162B, LMOD2, CACNG4, GALNT5, IGSF21, PLG, NTRK2, ADAM23, CHST1, PNMA2, SNAP91, ADGRL3, RTN1, KCTD4, SCG5, LHX2, JAM2, PDE10A, C1QTNF4, GRIA1
Column: Table_8.XLS-Sheet1-GeneSymbol
Caption: between lncRNA and mRNA expression are listed in Supplementary Table 7 for lncRNA and **Supplementary Table 8**  Click here for additional data file

Genes (174): GTSE1, DTX2, MS4A2, FCER1A, PPP1R35, CADM1, USP2, FAM47E, CLXN, CACNA2D3, CSMD2, H2BC21, HAS1, TPSD1, RAB7B, COXFA4L3, FRRS1, KCNE5, SLC2A12, SLC7A2, MDK, ACOXL, FAM184A, BMP8A, RIC3, SLC2A1, NPR1, TNFSF14, H2AC19, H4C12, UBE2C, FGF14, FOXM1, CPB2, PRICKLE2, KIF14, TDRD10, ZSCAN31, GLMP, KIF3C, SEC14L3, TNFRSF13C, LILRB4, FA2H, COL5A1, H4C13, H3C15, NCAM1, H3C8, CENPF, ZNF385D, CRABP2, ZNF540, ARG1, PGC, CACNB3, CYP4A11, FSCN1, ALOX15, SNX25, PLA2G1B, FBXO32, ZNF385B, RHOV, IL4I1, SLC26A9, SERPINE2, MT-ND4L, H2AC17, SPRY4, LTA, ABCC2, GAL3ST4, TMEM132A, KIF11, KIF26B, WFDC1, TPD52, PI16, TTYH3, CMA1, PTGER3, COL1A2, BIRC5, MCEMP1, KCNJ15, STAT1, SERPINI2, PPP1R3C, PHF23, OLFM1, FIBCD1, B3GNT3, PI3, TMEM171, CEMIP, BCAR1, SYNPO, P2RX5, CHRNA5, AK4, SYNE1, H3C10, SORCS2, H2AC16, SLC2A5, RALGPS2, LAMB3, INSL3, CXCL10, IRX2, LCN10, BHLHA15, CPA3, PPFIA2, H3C11, PRSS3, PPP1R14B, PRSS12, SUSD2, CSHL1, GCLC, TREM1, STEAP4, CYP4X1, CYP4Z1, SAMD5, ASB9, MICB, LONRF2, HAMP, C1QTNF6, BMP3, CACNB4, RASGEF1A, SPP1, NEK2, ONECUT3, C1orf116, MT-ND5, PACS1, MAB21L1, IL6, TROAP, HPGDS, H3C6, DOCK9, CCDC178, ADAMTS12, SPTLC3, TNXB, SYNGR3, CENPM, PARM1, TGM1, SEC14L4, ADAMTSL3, MYO7A, KCNK17, MAMSTR, IGSF9B, TPX2, SPESP1, TPPP3, VEPH1, RTN3, ADAM12, EPB41L5, TRIM31, CD300E, PABPC4, PRDM15, BAIAP2, BEAN1
Column: Table_6.XLS-mRNA-Unnamed_33
Caption: [total 20,179, shown are FC (abs) more than 2.0 times] for LADC lncRNA and **Supplementary Table 6**  Click here for additional data file

Paper: PMC7434858
